Paper: PMC6733351
Gene lists read by software from the paper's tables and supplementary files (Rummagene). Names were converted to human gene symbols, whatever the organism studied; row order is not kept.

Column: dddt-13-3009.nxml--Target_gene
Caption: P. elata (Table 2) and 21 potential targets for stroke/cerebral infarction treatment were identified (**Table 3**)  Potential targets of Pterocypsela elata (P. elata)CA2NQO2BCHEHMGCRHSD11B1GSTP1NR3C1ITGALNR1I2SERPINE1ACEPDE5ACA1DPP4NOS2ALBNAT2AKR1C1PLGF2CALM1
Genes (21): ACE, AKR1C1, ALB, BCHE, CA1, CA2, CALM1, DPP4, F2, GSTP1, HMGCR, HSD11B1, ITGAL, NAT2, NOS2, NQO2, NR1I2, NR3C1, PDE5A, PLG, SERPINE1
